Paper: PMC6549210
Gene lists read by software from the paper's tables and supplementary files (Rummagene). Names were converted to human gene symbols, whatever the organism studied; row order is not kept.

Column: or-42-01-0213.nxml--Gene_symbol
Caption: are presented in Table I and the top 10 downregulated genes are revealed in **Table II**  The top 10 downregulated genes after MEIS2 knockdown in CRC cell lineDAZAP2VANGL1XKIFITM1VKORC1L1RAC2ATG5SHCBP1PDHA1VEZT
Genes (10): PDHA1 VEZT DAZAP2 ATG5 VKORC1L1 IFITM1 SHCBP1 VANGL1 XK RAC2
